Paper: PMC12373721
Source: Rummagene, which extracts columns of genes from supplementary tables. Genes are given as human symbols even where the study used another organism, and not in the table's order.

Column: LSA-2025-03316.nxml-Table_1-Gene
Genes (16): ACTB, ACTL6A, BRD8, DMAP1, EPC1, EPC2, H2AZ1, ING3, MBTD1, MEAF6, MORF4L1, MRGBP, RUVBL2, TRRAP, VPS72, YEATS4
